Paper: PMC9792365 (part 2 of 3)
Source: Rummagene, which extracts columns of genes from supplementary tables. Genes are given as human symbols even where the study used another organism, and not in the table's order.

Column: mmc3.xlsx-Sheet1-M5
Caption: Supplemental Data S3
Genes (172): ABCB7, ABHD12, ACAA1, ACTR1B, ACY1, AFG3L2, AHCYL2, ALDOA, ANTXR2, APOL2, ARHGEF18, ARPP19, ATP5F1E, ATP5IF1, ATP5MG, ATP7A, AUP1, BCAP29, BORCS5, C17orf100, CALR, CAST, CDC37, CEP85L, CEP89, CLDN11, CLNS1A, CNOT9, COPS7A, CORO1A, COX6B1, COX7B, CPAP, CTU1, CYBC1, DCUN1D1, DCXR, DENR, DOCK1, DPAGT1, DTD1, DYNC1I1, DYNC1LI2, EIF4B, ELP6, EMC8, ERICH3, FABP6, FAF2, FH, FHIP2B, FPGT, GABRA1, GABRB2, GALE, GEMIN4, GET3, GID8, GPRASP1, H1-0, H1-2, H1-5, H3-3A, H3-7, HAGH, HEATR1, HMGN1, HYPK, ITCH, KCMF1, KLHL11, KLHL3, KPNA4, LYSMD2, M6PR, MCEE, MDH1, MEGF8, MFSD11, MOBP, MT-ND4, MT2A, MT3, MTG2, MTPN, MVB12A, NDUFA1, NDUFAF2, NEDD8, NEK1, NIT1, NME4, NUDT3, OPALIN, ORC5, PDCD5, PEG3, PEX10, PEX12, PEX13, PHIP, PIK3C3, PIP4P2, PKIG, PPIH, PPP2R5A, PPP5C, PRMT3, PTPA, RAB14, RAB18, RAB1A, RAB8B, RCCD1, REEP2, RPL36AL, RPS27A, RTN4, SELENOO, SELENOW, SFT2D2, SGPP1, SLC19A1, SLC1A4, SLC25A29, SLC29A1, SLC2A11, SNCB, SNF8, SPATA33, SPHK2, SPRYD7, SRP14, STIP1, STMN2, TIMMDC1, TMED8, TMEM17, TMEM184B, TMEM9B, TMOD2, TMSB10, TMSB4X, TRAF7, TRAPPC2L, TRAPPC3, TRIP11, TSPAN2, TSPYL5, TXLNA, TXLNG, UBAC1, UBE2D1, UFSP2, UQCRH, UQCRQ, UROS, USP15, VAPA, VPS13C, VPS18, WASF3, XKR7, XPO5, XRN1, YKT6, YWHAG, ZC3H7A, ZDHHC5, ZER1, ZMPSTE24, ZNFX1

Column: mmc3.xlsx-Sheet1-M6
Caption: Supplemental Data S3
Genes (42): BPI, CIAO2A, CNTNAP4, CROCC, DEFA1, ELANE, EML6, FAM131B, FYCO1, KMT2A, KRIT1, LCN2, LMBRD1, LTF, LYZ, MMP9, MPO, MYH13, MZT1, NAA35, PIP4K2B, POU3F3, PRTN3, RAC2, RAP1GAP, RASIP1, RBM15, RNF144A, S100A8, S100A9, SEMA4D, SLC12A9, SLC9B2, SNRPE, STXBP1, TMEM259, TOP3B, TUBA8, UBE2R2, VWA3B, ZC3H12C, ZNF706

Column: mmc3.xlsx-Sheet1-M7
Caption: Supplemental Data S3
Genes (294): ABCA3, ABCB9, ABCG4, ACAN, ACAT2, ADAM10, ADHFE1, ADSS2, AGO1, AGO3, AGPAT4, AHNAK2, AIF1L, AKAIN1, AKAP9, AKT3, ALK, ALKAL2, ANKRD13A, ANLN, ARIH1, ARVCF, ATL3, ATP6AP2, AVEN, BBS4, BCAS1, BIN1, BLMH, BRAT1, C11orf68, CAB39, CACYBP, CC2D1B, CCZ1, CD81, CD9, CDR2L, CEP250, CERS2, CES2, CETN2, CFL2, CHD2, CLDND1, CLEC2L, CLIC4, CLMN, CLN8, CLPP, CMTM5, CNP, CNTN5, COPS4, CPPED1, CRYAB, CSE1L, CSNK1D, CTNNA3, CUL1, CXCL12, CYB5R2, DAPK3, DDHD1, DDX50, DHRS7, DIP2B, DMGDH, DNM2, DSTYK, DUSP14, DUSP15, DYNLL1, DYNLT1, EDIL3, EFHD1, EFNB3, EIF5A2, ELFN1, ENDOD1, ENPP2, ENPP6, EPHB2, EPN2, ERCC4, ERMP1, ETFRF1, EVI2A, FABP3, FAIM, FAM107B, FBLN5, FBXO22, FCGBP, FLII, FMNL2, FNTB, FUT9, GALNT2, GAS2, GDI2, GLTP, GMPS, GNAI1, GOLPH3, GPCPD1, GTF2A1, HAPLN2, HCN1, HDAC11, HEXA, HIF1AN, HIP1, HSPA13, HSPA2, HTATIP2, IFIT1, IFIT3, INA, INF2, IRF9, ITGA2, ITM2C, JOSD2, KCTD7, KIAA0319L, KLHL4, KRT222, LDLRAP1, LGALS3BP, LGALS8, LGI3, LIMK1, LIPE, LLGL2, LPAR1, LRATD2, LRP2, LUZP1, MAG, MAN1B1, MAP2K7, MBP, MCM3, MDH1, MEMO1, MICALL1, MINDY1, MOCS3, MOG, MOSPD2, MPDZ, MPP1, MT1M, MTHFD1, MTMR10, MTMR2, MTRR, MTUS1, MVB12B, MX1, MYO1D, MYO1E, MYRF, NAA15, NAPEPLD, NDE1, NEFH, NEFL, NEFM, NINJ2, NPC1, NPLOC4, NRBP2, NT5DC1, NTRK3, NUDCD2, OAS3, OBSL1, OSBPL1A, OSTF1, OTUD7B, OXR1, OXSR1, PACS2, PARP4, PDCD6IP, PDE1C, PENK, PFKM, PHLDA3, PHLPP1, PICALM, PIP4K2A, PIP5K1A, PITPNA, PITPNB, PKP4, PLA2G4A, PLAAT3, PLCL1, PLEKHB1, PLP1, PLS3, PLXNA3, PMM1, PMP2, PPIL4, PPP1R9B, PRKAG1, PRKCI, PTGES2, PVALB, PXK, QTMAN, RAP1A, RASGRP3, RBP7, RFFL, RHOG, RIMKLA, RMC1, RNF214, RTCA, RTKN, RUFY3, S1PR5, SAR1B, SBDS, SCLY, SCO2, SCPEP1, SELENOM, SEMA7A, SEPTIN10, SEPTIN4, SEPTIN8, SEPTIN9, SESTD1, SGSH, SH3BP4, SH3KBP1, SHTN1, SIRAL1, SIRT2, SLC12A2, SLC1A3, SLC4A4, SLC5A11, SMDT1, SNX6, SPAST, SPTLC2, SRCIN1, STAC2, STAMBP, STK39, STXBP3, STXBP6, SULT1A1, SYNE2, SYNGR2, SYNJ2, TANC1, TCEAL3, TJP1, TP53BP1, TSG101, TSPAN15, TSPAN8, TTLL12, TTYH2, TXNL4A, UBA6, UBB, UBE2H, UBE2K, UBE2Z, UBL3, UBL5, UGT8, UQCC4, USP31, USP54, UVRAG, VCAN, VCPKMT, VPS37A, VPS4B, WNK1, WWOX, XPO1, YARS1, ZC3H13

Column: mmc3.xlsx-Sheet1-M8
Caption: Supplemental Data S3
Genes (220): AAR2, ABRAXAS2, ACAD11, ADD1, ADD3, ADIRF, AFDN, AGPAT3, AKT1S1, ALG2, AMOT, ANK2, APPL2, ARHGAP20, ARHGEF12, ARHGEF6, ARPIN, ATOX1, BAALC, BCHE, BCL10, BICD2, CA5B, CAMK2N1, CARMIL1, CBS, CCSER2, CDC26, CDC42EP4, CDK5RAP3, CDS2, CERS4, CGNL1, CLASP2, CMIP, CMTM4, CNN3, CNOT12, CNOT2, CNTN6, COA5, CPSF1, CTNNA2, CTNND1, CTNND2, CYB5R4, CYBRD1, DAGLA, DDRGK1, DHX16, DMD, DOCK6, DPY30, DTNA, EGFR, EMD, EP400, EPB41L3, EPHX1, EPN3, ERBIN, FAM107A, FAM114A2, FAM185A, FARP1, FEN1, FLYWCH2, FMN2, FOLR2, FRMPD4, FXYD1, G3BP1, GDI2, GLUL, GNA12, GPAT4, GPRC5B, GPRIN3, GPSM2, GRAMD2B, GRID2, GRTP1, GTF2B, GTF3C5, HABP4, HECTD3, HEPACAM, HMOX1, HNRNPC, HOPX, HPS6, HSCB, HSPA14, HSPB1, HSPB6, IFT43, IMPDH2, ING1, INPPL1, IRAG1, ISCU, ITPKB, KBTBD11, KBTBD2, KCNA6, KIAA1217, KLC1, LRCH1, LTV1, MACF1, MAP3K20, MAPK4, MAPT, MCC, MCOLN1, METTL16, MIB2, MICAL1, MICALL2, MLC1, MORC2, MVK, NDRG2, NEBL, NF2, OSBPL11, PABPC1, PARG, PAWR, PAXBP1, PCDH7, PCSK6, PDCD11, PDE4DIP, PDZD11, PEX19, PHACTR4, PHKA1, PHKG1, PIK3C2A, PIRT, PLEC, PLEKHA7, PLS3, PODXL2, PPFIA1, PPP1R14B, PSMG1, PYGM, RAB13, RAB31, RBFOX1, RBM22, RBPMS, RBSN, REPS1, RGCC, RHBDF1, RIC8A, RLBP1, RNF7, RPL31, RSRC2, SASH1, SCOC, SDC3, SDS, SEMA4C, SERPINB6, SERPINB9, SKIC8, SKP1, SLC12A4, SLC18B1, SLC20A2, SLC25A51, SLC38A1, SLC39A14, SLC7A1, SLC7A10, SNAP29, SNTB1, SNTB2, SNX2, SNX3, SNX33, SORBS1, SPAG1, SPART, STAM2, SVIP, TAB2, TBC1D15, TECPR2, THBS2, TMEM192, TMTC4, TNK2, TOM1, TP53BP2, TRAK2, TRMT1, TRMT6, TSC22D4, TTC33, TTI2, TUBA1A, TUBB1, TUBG2, TXNIP, TXNL1, UBR7, UBTD1, UBXN1, UFL1, VAMP3, VAMP5, YAP1, ZFP36L1, ZNF185

Column: mmc3.xlsx-Sheet1-M9
Caption: Supplemental Data S3
Genes (78): AAK1, ACBD5, ANKRD40, BAG1, C1orf198, C3orf38, CASKIN2, CDC23, CDC42EP1, CDC73, CELF3, CHMP5, CLIP2, CLIP4, COLGALT2, DDX19A, DDX3Y, DNAJB12, DYNC1I1, EIF1AX, EPM2A, EPS15, ERMN, EXD2, FAM241B, FER, GAB1, GAPVD1, GATD1, GOLT1B, GYS1, HIBCH, HNRNPH1, IRS1, JPT2, LIMCH1, LLGL1, LRRFIP2, MAP4K4, MAP6D1, MDN1, MOGS, MT-ND1, MTM1, MTSS2, MYO6, NDRG1, NEK7, NEK9, NINJ1, OTUD6B, OTULIN, OXLD1, PCM1, PHLDB1, PMVK, POLR2M, PUDP, PYURF, RAI14, RAP1B, SAMD4B, SAMD9L, SLAIN1, SNX12, SPECC1, SRCIN1, STK4, TBCB, TJP1, UBE4A, UGP2, USP54, VPS4A, XIAP, XPO4, ZFYVE19, ZNF24

Column: mmc3.xlsx-Sheet1-M10
Caption: Supplemental Data S3
Genes (80): ACTN4, ALDOB, AOC3, BCAM, BGN, BHMT, CALD1, CAV1, CAVIN1, CAVIN3, CEPT1, CLPB, CNN1, CNN2, COL12A1, COL14A1, COL18A1, COL1A1, COL1A2, COL21A1, COL3A1, COL5A2, COL6A1, COL6A2, COL6A3, CRIP1, CSRP2, DCN, EHD2, FBLN2, FBN1, FHL3, FHL5, FLNA, FMOD, GUCY1A2, HSPG2, ITGA1, ITIH5, KCNC1, LAMB1, LIMS2, LMOD1, LPP, METAP1D, MFAP4, MFGE8, MPZ, MRGPRF, MYH11, MYL6, MYL9, MYO1C, NIBAN1, NID1, NPNT, OGN, OLFML3, PDLIM1, PDLIM3, PDLIM7, PGM5, PRELP, PRKG1, PRPH, PYCR1, RCHY1, S1PR3, SORBS2, SYNPO2, TAGLN, TGFB1I1, TGFBI, THNSL2, TNXB, TPM1, TPM2, VCL, VSIR, WTAP

Column: mmc3.xlsx-Sheet1-M11
Caption: Supplemental Data S3
Genes (452): AASS, ABHD14A-ACY1, ABI3, ACAA1, ACADL, ACOT7, ACOX1, ACSL5, ACTG1, ACY3, ADCYAP1R1, ADH5, AGA, AGRN, AHCYL1, AHNAK, AIF1, AK2, AKR1C1, AKR1C3, AKR7A2, AKT2, ALDH9A1, ALOX5, ANK3, ANKRD35, ANO6, ANXA1, ANXA2, ANXA4, ANXA5, APBB1IP, APLNR, APOE, APPBP2, APRT, ARHGAP18, ARHGAP22, ARHGAP31, ARHGDIB, ARHGEF4, ARL6, ARPC1B, ATAD1, ATP2C1, ATP6V1A, ATP6V1F, ATP6V1H, BBOX1, BBS1, BBS2, BBS7, BCAN, BCAS1, BDH2, BRSK1, BTBD17, CABLES2, CAPG, CAPN5, CAPS, CARS2, CASP1, CASP7, CCDC92, CCT5, CD109, CD14, CD40, CD44, CD58, CD99L2, CDH18, CDH7, CDKN2AIP, CHCHD6, CHI3L1, CHML, CLIC1, CLSTN1, CLU, CNNM3, COG2, COL4A1, COL4A2, COL4A3, COL4A4, COL8A1, COMMD6, COTL1, CPVL, CROT, CSAD, CTCF, CTNNA1, CTNNB1, CTPS2, CTSC, CYBB, CYFIP1, CYP2J2, CYP4F11, CYP4F12, DACT3, DAO, DBNDD1, DCD, DDX42, DENND10, DEPTOR, DERA, DLG3, DLG4, DNAAF2, DNAJB14, DNAL1, DOCK2, DST, DUSP12, DUSP3, EEIG2, EFEMP2, EFNB1, EHBP1L1, ELMO2, ELP4, EMP3, ENG, ENO1, ENTPD1, ENTPD2, EPB41L2, EPB41L5, EPHX2, ESD, EVL, FABP5, FADS3, FAH, FAM114A1, FAM177A1, FAT1, FBP1, FBXO6, FCER1G, FCGR1A, FCGR2C, FCGRT, FERMT3, FGF1, FHL1, FTSJ3, FYB1, GALC, GALK1, GALM, GALT, GATM, GBP1, GBP2, GDAP1L1, GFAP, GFER, GGCT, GIMAP4, GLRX5, GMFG, GMPPA, GMPR, GPRASP2, GPT, GSDMD, GSTT1, GYG2, H2AC18, HAAO, HCFC2, HCK, HCN4, HLA-DRB1, HNMT, HNRNPUL1, HOMER3, HOOK2, HYI, ICAM1, IFI16, IFI30, IFT140, IFT27, IGSF1, IL16, IL18, IL6ST, ILK, INPP5D, IQSEC2, ITGA5, ITGA6, ITGA7, ITGAM, ITGB1, ITGB2, ITGB3, ITGB4, ITM2A, ITPR2, ITPRID2, KANK1, KANK2, KCND2, KIF21B, LAMA1, LAMA4, LAMA5, LAMB2, LAMC1, LAMC3, LAP3, LCP1, LCP2, LGALS9, LGMN, LHPP, LILRB1, LIMS1, LIN7C, LMNA, LPXN, LRMDA, LRRC75A, LSP1, LYN, MACF1, MAEA, MAGT1, MAP1LC3B2, MAP4, MAP4K4, MAPK12, MAPK14, MAPKAPK2, MDP1, METAP1, MFAP2, MGST1, MICU3, MIMS1, MNDA, MOB1B, MOB3A, MON2, MRC1, MSN, MT-ND3, MTAP, MTFP1, MVP, MYH9, MYL12A, MYLK, MYOF, NAGA, NAIP, NAMPT, NAT1, NCF4, NCKAP1L, NEK6, NES, NHLRC2, NIBAN2, NID2, NLGN2, NMD3, NPC2, NT5C, NTM, NUBP1, NUP160, OGFRL1, OPLAH, OR1M1, OTULINL, PALD1, PALLD, PAPLN, PARP14, PARVA, PAXX, PBLD, PCDHGA3, PDLIM2, PDLIM5, PDS5A, PEBP4, PFN2, PGAM2, PGAM5, PGLS, PGM1, PHGDH, PHKB, PHPT1, PHYHD1, PHYKPL, PI16, PLBD1, PLCB3, PLCD1, PLCD3, PLCG2, PLEC, PLEKHA5, PLEKHB2, PLP2, PLSCR4, PLTP, PLXNB1, PLXNB2, PLXNB3, PML, POGLUT3, PPME1, PRDX1, PRDX6, PREX2, PRKD1, PRKX, PRRT1, PSD2, PSMB10, PSMB9, PSMD9, PTGR2, PTGS1, PTPRC, PXN, PYCARD, QTRT1, RAB32, RAD50, RAPGEF3, RASA1, RAVER1, RCBTB2, RGN, RGS10, RHOC, RIGI, RIPK1, RNASE6, RNF213, RPP14, RPS6KC1, RRAS, RSU1, S100A10, S100A11, S100A6, SAMHD1, SBF2, SBSPON, SEC14L2, SELENBP1, SEMA4B, SGCB, SGTB, SH3BP1, SHANK2, SHANK3, SHH, SHMT1, SKAP2, SLC15A2, SLC1A5, SLC6A8, SLC6A9, SLC9A9, SLCO2B1, SMARCA1, SNAP91, SNTA1, SOD1, SORBS3, SORD, SORL1, SP100, SPOCK2, SPTAN1, SPTB, SRI, SRR, SRXN1, SSR1, STARD7, STEAP2, STEAP3, STING1, STXBP2, SYK, SYNM, SYT1, TACC2, TAGLN2, TAP1, TAX1BP3, TBC1D22B, TBXAS1, TDRD7, TEFM, TIMP3, TINAGL1, TJP2, TLN1, TMCC1, TMEM14C, TMOD1, TMOD3, TNR, TNS1, TNS2, TNS3, TOM1L2, TOR1AIP1, TPM1, TPP2, TRIM21, TRIM3, TRIM47, TRIOBP, TSPAN14, TSR1, TTC9, TTC9C, TUBA4A, TXNRD3, TYMP, UACA, UBE2M, UBE2O, UCHL1, UFC1, UTRN, VAV1, VIM, WASF2, WDR19, WDR45B, WWC1, XXYLT1, YWHAH

Column: mmc3.xlsx-Sheet1-M12
Caption: Supplemental Data S3
Genes (727): AAMDC, ABCA5, ABCA7, ABCA8, ABCB8, ABHD10, ABLIM1, ACAA2, ACACB, ACBD7, ACHE, ACO1, ACP1, ACSL3, ACTL6A, ADAM17, ADCY3, ADCY8, ADNP, ADRA2A, ADRM1, AFDN, AHCTF1, AJM1, AK1, AKAP6, AKAP8L, ALDH16A1, ALDH6A1, ALG12, ALKBH4, ALOX5AP, ALS2, AMER2, AMIGO1, ANAPC16, ANAPC4, ANAPC5, ANK3, ANKS1A, ANO5, ANPEP, AP1B1, AP1S1, AP2A2, AP2S1, ARB2A, ARHGAP17, ARHGEF1, ARL6IP4, ARMC8, ARMC9, ASAP2, ASF1A, ASPNAT, ATG2A, ATG3, ATG4C, ATP5F1B, BAG3, BAX, BCAS2, BET1, BLOC1S5, BPTF, BROX, BTBD2, BTF3, C12orf57, C15orf40, C18orf32, C2orf72, C4B, CAAP1, CAD, CAMKV, CAPNS1, CAPZB, CAST, CASTOR1, CAVIN2, CBFB, CBX1, CCAR1, CCDC25, CCDC85B, CCDC88A, CCDC9, CCDC93, CCT6A, CD163, CD63, CDC16, CDC5L, CDK11A, CDK5, CEP350, CEP97, CFAP418, CHD4, CHKB, CHMP1A, CHMP1B, CHMP4A, CHTOP, CIB1, CLCC1, CLIP3, CLPTM1L, CLVS2, CMC4, CNDP1, CNDP2, CNOT10, CNPY2, CNPY3, COA6, COLGALT1, COMMD1, COMT, COPS3, COQ10A, CORO1B, COX11, COX17, COX19, COXFA4L2, CPEB4, CPM, CPNE3, CPNE8, CRELD2, CRYL1, CRYZL1, CSRP1, CSTA, CSTF1, CSTPP1, CTDP1, CTNNAL1, CTSB, CTSZ, CTTN, CYLD, CYP2U1, DAAM2, DCAF6, DDAH1, DDR1, DDX46, DEK, DFFA, DGKI, DHRS7B, DHX29, DISP2, DNAJC27, DNAJC30, DNAJC8, DOCK1, DOCK10, DOCK5, DOHH, DOLK, DPM1, DR1, DYNC1I2, DYNLT3, ECPAS, EDF1, EEF1A1, EEF1AKMT1, EFL1, EGLN1, EIF2D, EIF4E2, EIF5A, EIF5B, ELAPOR1, ELAVL4, ELMO1, ELOVL4, EMC3, EMC6, EMILIN3, ENGASE, ENTPD6, EOGT, EPB41L2, ERCC1, ERGIC2, ERI3, ERLIN1, ERLIN2, ERO1A, EXOSC7, EXTL2, EZR, F3, FAM124A, FAM174A, FARS2, FBL, FBXL15, FBXL18, FBXW2, FCGR3A, FECH, FERMT2, FEZ1, FGF2, FKBP15, FKBP2, FMNL1, FNDC3A, FNTA, FOLH1, FOXK1, FRG1, FRS2, FRY, FUBP3, FUNDC1, FZD1, GABARAP, GABPA, GABRA4, GANAB, GBA2, GEMIN5, GET4, GGCX, GID4, GIMAP1, GIT2, GLA, GLB1, GLDC, GLO1, GLYR1, GMPR2, GNA13, GNA15, GNG10, GNG5, GOLGA5, GON7, GPAA1, GPM6B, GRB2, GRIN2D, GRIP1, GSN, GSPT1, GSTP1, GTF2E1, GTF3C1, GTPBP1, GUF1, GUK1, H2AC21, H2AX, H4C1, HBZ, HCCS, HDDC3, HDHD2, HECA, HECTD4, HERPUD1, HHIP, HIKESHI, HINT2, HIP1R, HLA-B, HLA-F, HMBOX1, HMGA1, HMGB2, HMGCL, HMGN5, HNRNPA2B1, HNRNPC, HNRNPF, HNRNPH3, HNRNPM, HNRNPU, HOOK1, HS6ST3, HSD17B11, HSPB8, IBA57, IDH1, IFNGR1, IFT172, IGF2BP2, IGFBP6, IGSF11, IGSF9B, ILF2, ILKAP, IP6K1, IPO11, IQGAP1, IRF2BP1, ITFG1, ITGAV, ITGB8, ITPA, ITPR3, JMY, KCND3, KCNH2, KCNJ6, KCNQ3, KCNT1, KCTD16, KCTD8, KDSR, KIF3A, KIF5B, KLHL13, KPNA2, KRT6A, KTI12, L3HYPDH, LBR, LEPROT, LGALS1, LGALS3, LGI4, LIMA1, LINGO2, LMNB2, LOC102724594, LPCAT2, LPGAT1, LRCH4, LRFN3, LRFN5, LRRC20, LRRC4, LRRC73, LSM1, LSM6, LSR, LUC7L, LUC7L2, LUC7L3, LYAR, LYRM7, LYVE1, LZIC, LZTS3, MACROH2A1, MACROH2A2, MAGOHB, MAP4, MAPK7, MAPK8IP2, MAPRE2, MARCKS, MARCKSL1, MARK4, MECP2, MED17, MED28, MEGF9, MEPCE, MERTK, METTL14, MFF, MMUT, MNAT1, MOB3B, MRPL55, MRS2, MSRA, MT1E, MT1F, MTERF1, MTERF2, MTNAP1, MYO18A, MYO1F, MYO6, MYO9A, N4BP3, NAALAD2, NAE1, NANP, NARS2, NAT14, NBEA, NCAM1, NCBP2, NDRG4, NDUFAB1, NEDD4L, NFIA, NFIC, NFKB1, NHERF1, NHLRC3, NHSL2, NIPA1, NIPBL, NIPSNAP2, NLGN1, NOAZFP, NONO, NPRL3, NRF1, NRIP3, NSMF, NT5C2, NTAN1, NTNG2, NUB1, NUCKS1, NUMA1, NUP214, NUP50, NUP58, NUP88, NXT1, OCIAD2, OPA1, OSBPL2, P4HA1, PABPN1, PAFAH1B2, PAICS, PALS1, PBDC1, PBXIP1, PCIF1, PCNP, PDCD4, PDE4D, PDIA3, PDLIM4, PDPR, PDZD8, PEA15, PEX6, PGD, PGGT1B, PGM3, PGS1, PHC2, PHF5A, PHKB, PIGK, PIGS, PIGT, PIH1D1, PKN2, PLBD2, PLEKHA5, PLEKHF1, PLEKHO2, PLIN3, PLIN4, PLPP6, PODXL, POLR2D, POLR2G, POLR3A, POMGNT2, POMK, POMT2, PORCN, PPHLN1, PPM1K, PPP1R12A, PPP1R14A, PPP1R18, PPP1R8, PPP2R2B, PPP2R2C, PPP6C, PPP6R2, PRAF2, PRDX4, PRELID3A, PRKACB, PRKCA, PRKG1, PRMT1, PRP4K, PRPF38B, PRPF40A, PRPS1, PRPSAP2, PSMB8, PSME4, PSPH, PTBP1, PTGDS, PTPA, PTPN12, PTPN6, PTRH2, PURB, PYGB, QKI, QTRT2, R3HCC1, RAB36, RAB3GAP1, RAB40C, RABEP2, RABGGTA, RAD23B, RALY, RANBP2, RANBP3, RAP1GDS1, RASAL3, RBBP5, RBBP7, RBM14, RBM39, RBM4, REEP1, REEP2, RELA, RELL1, RFTN2, RHBDL2, RHEB, RHOT1, RHOT2, RIDA, RIMOC1, RIOX2, RMDN2, RMDN3, RNASET2, RNF114, RNF170, RNF40, RO60, ROCK1, RPA1, RPL37A, RPS6KA3, RPS6KA5, RPS6KB1, RTN2, RTN3, RTRAF, RUFY1, S100A7, SAA2, SAFB2, SALL2, SART1, SART3, SASH3, SCAF1, SCAMP2, SCFD1, SCRIB, SCRN2, SCRN3, SDC4, SDCBP, SELENOS, SEMA6B, SENP3, SEPSECS, SERBP1, SERF2, SETMAR, SFPQ, SGTA, SH3BGRL2, SH3D19, SH3RF1, SHISA6, SLC14A1, SLC16A2, SLC22A15, SLC22A5, SLC25A16, SLC25A3, SLC25A44, SLC25A53, SLC2A12, SLC35B1, SLC38A3, SLC44A1, SLC61A1, SLC6A12, SLC6A15, SLC9A6, SLITRK4, SMAD2, SMAD4, SMARCA5, SMARCC2, SMC1A, SMC3, SMIM20, SMNDC1, SMPD1, SMU1, SNAP23, SNRPA, SNRPB, SNRPB2, SNX19, SNX25, SNX5, SNX9, SON, SORT1, SOX10, SPAG9, SPG21, SPPL2B, SPR, SRI, SRP9, SRPK2, SRRT, SRSF3, SRSF4, SSB, SSH2, ST8SIA3, STAG2, STARD5, STBD1, STK3, STOML2, STRIP1, SWAP70, SYNE1, SYT12, TAPT1, TARDBP, TATDN1, TBC1D14, TBC1D22A, TBC1D2B, TBC1D5, TBK1, TBL1X, TCEAL1, TCEAL4, TCP1, TFB1M, TFB2M, TFCP2, TGOLN2, THAP4, TIMM23B, TIMM8B, TMA7, TMCO1, TMEM126B, TMEM132A, TMEM223, TMEM33, TMPO, TMUB1, TMX1, TMX3, TNPO1, TOMM5, TOMM6, TOP1, TP53I3, TPD52L2, TPM1, TPM4, TPP1, TRAFD1, TRAM1, TRAPPC6B, TRIAP1, TRIM25, TRIM28, TSPO, TUBA1A, TUBB6, TUBGCP5, TUT7, TWF1, UAP1, UBE2L3, UBXN4, ULK1, UNC5D, UQCR11, USF1, USP30, USP9X, VDAC3, VKORC1L1, VMA21, VPS28, VPS29, VPS8, VSIG4, WDR45, WDTC1, WIPF1, XAB2, XRCC5, YES1, YIF1A, YJEFN3, YWHAE, ZBTB16, ZBTB20, ZC3H14, ZC3H18, ZDHHC20, ZFAND6, ZMAT2, ZMYM2, ZNF512, ZSWIM8

Column: mmc3.xlsx-Sheet1-M13
Caption: Supplemental Data S3
Genes (296): ACIN1, ADGRA1, AGAP3, AIFM2, ALYREF, AMPD3, ANKIB1, ANKRD13D, ANKS1B, ANP32A, ANP32B, AP2A1, AP2B1, AP3B2, AP3D1, APBA1, APEX1, API5, ARAP1, ARHGAP45, AVL9, BCLAF1, BRCC3, BUB3, CAB39L, CARM1, CBX3, CBX5, CCAR2, CCDC43, CCDC47, CCDC86, CDKN1B, CHADL, CIT, CLTC, CLVS1, CNPY4, COX20, CPS1, CPSF6, CPSF7, CREB1, CRMP1, CTNNBL1, CUL2, CWC15, CYTH2, DCPS, DCTN1, DDX17, DDX23, DDX39A, DDX39B, DENND4B, DHX15, DHX9, DKC1, DMXL2, DOCK3, DPH2, DRAP1, EIF3G, EIF4A3, ELAVL1, ERC2, ERH, EWSR1, EXOC7, EXOC8, EXOSC8, FAM169A, FGD1, FUS, GATAD2B, GFOD2, GOLGA3, GOSR2, GRIPAP1, GSK3A, GSN, GTF2F2, GTF2I, GTPBP3, HCFC1, HCLS1, HDAC1, HDGF, HLCS, HMGB1, HNRNPAB, HNRNPD, HNRNPL, HNRNPR, HNRNPUL2, HP1BP3, ICA1, ICA1L, IGSF8, IK, ILF3, INPP4A, INPP4B, KHDRBS3, KHSRP, KIAA1143, KLHL22, LACTB2, LMNB1, LSM14A, LSM4, LSM8, MAP7, MAPK10, MBD3, MID1IP1, MRE11, MSH2, MSI1, MTA1, MTA2, MTDH, NAA38, NASP, NCOA5, NDRG4, NDUFB7, NECAB1, NECAP1, NME1, NOP58, NOSIP, NPM1, NR3C1, NUCLEOLIN, NUDT14, NUP153, NUP155, NUP98, OSCP1, OTUB1, PARP1, PCNA, PCYT1A, PDS5B, PES1, PFKFB3, PHLPP2, PICK1, PIN4, PLXDC2, PNN, POLDIP3, PPFIA2, PPP1R21, PPP2CB, PPP2R5E, PRKDC, PRPF31, PRPF6, PRPF8, PRUNE1, PSD3, PSIP1, PSME1, PSME3IP1, PTMA, PTPRF, QRICH1, RAB2A, RAB3GAP2, RAD21, RANBP3, RANBP6, RB1CC1, RBBP4, RBM8A, RBMX, RBMXL1, RCBTB1, RCC2, RECQL, REEP3, RELCH, RGL2, RING1, RIPOR1, RNF11, RNPS1, RPRD2, RRP9, SAE1, SAFB, SAP18, SBF1, SCN9A, SEC61B, SELENOT, SET, SF1, SF3A1, SF3A2, SF3A3, SF3B1, SF3B2, SF3B3, SF3B4, SGIP1, SLC25A22, SLTM, SMARCD1, SMARCE1, SNRK, SNRNP200, SNRNP70, SNRPA1, SNRPC, SNRPD2, SNRPF, SNW1, SOX8, SPATA2L, SRRM2, SRSF1, SRSF2, SRSF6, SRSF7, SS18, SSRP1, STK38L, STRADA, STRN4, STX17, STX3, SUMO2, SUMO3, SUPT16H, SYNCRIP, SYNGR1, SYNGR3, SYNJ1, SYP, TAF15, TANC2, TAOK1, TBC1D10B, TBCA, TBCK, TCEA1, TCERG1, TCOF1, TERF2, THEM4, THRAP3, THUMPD1, THYN1, TIAL1, TMED1, TMEM132C, TPMT, TPR, TRA2A, TRAPPC14, TRAPPC4, TRAPPC9, TRIO, TRIR, TSLIG3B, TTL, TTPAL, TUBB4A, TXNDC9, U2AF2, UBA2, UBL4A, UBTF, UFM1, WASHC2A, WASHC2C, WASHC3, WASHC4, WBP11, WDR18, WDR33, WDR43, WDR54, WDR7, WSB2, XRCC6, YBX1, YDJC, ZFR, ZNF207, ZNF638, ZNRD2, ZRANB2

Column: mmc3.xlsx-Sheet1-M14
Caption: Supplemental Data S3
Genes (55): AADAT, ACAD10, ACBD6, AGO2, AHSP, ANK1, BLVRB, BNIP3L, BPGM, CA3, CRLF3, CTBP2, CYP21A2, DDI2, DGAT1, DGLUCY, EPB41, EPB42, FN3K, GIPC1, GOLM2, GPAM, GYPA, GYPC, HBA1, HBB, HBD, NUDT18, PAAF1, PFKFB4, PKLR, PNMT, PNP, RAD23A, RBBP6, RBM42, RHAG, RHCE, RNASE1, RNF123, RPIA, S100A4, SCN2A, SGCD, SGK3, SIK3, SIRT5, SLC4A1, SOAT1, SPTA1, SPTB, THG1L, TTR, ZHX1, ZNF648

Column: mmc3.xlsx-Sheet1-M15
Caption: Supplemental Data S3
Genes (119): A1BG, A2M, ABCC1, AFM, AGT, AHSG, ALB, AMBP, AP4S1, APOA1, APOA2, APOA4, APOB, APOC3, APOF, APOH, APOL1, APOM, AZGP1, BCAT2, C1R, C1S, C2, C3, C4BPA, C4BPB, C5, C6, C7, C8A, C8B, C8G, C9, CFH, CFI, CNOT1, CP, CPN1, CPN2, CYCS, DDX25, DNAJC17, F13B, F2, F9, FABP1, FBXO30, FCHO2, FGA, FGB, FGG, FN1, GC, GLT1D1, GSTT2, GSTT2B, GTF3C4, GTPBP6, HAT1, HDAC3, HLA-C, HP, HPR, HPX, HRG, IPO8, ITIH1, ITIH2, ITIH3, ITIH4, KCNN2, KCTD9, KLKB1, KNG1, LPA, MTRES1, NCOA1, NTHL1, ORM2, PF4, PGLYRP2, PLG, POLR2I, PON1, PPBP, PROS1, RBP4, RFC1, RNF126, RNF181, ROMO1, RPAP3, RRAS2, RSRC1, SAA2-SAA4, SANBR, SDHAF2, SECISBP2L, SERPINA1, SERPINA4, SERPINA6, SERPINA7, SERPINC1, SERPIND1, SERPINF1, SERPINF2, SERPING1, SHARPIN, SLC30A9, SMARCAL1, STK11IP, SUCLG2, SYT13, THBS1, TMEM132E, TTC38, TTC4, VLDLR, VTN

Column: mmc3.xlsx-Sheet1-M17
Caption: Supplemental Data S3
Genes (112): ACOT9, ACTL6B, ALDH18A1, APMAP, ARAF, ARHGEF26, ARHGEF9, ATP6V1G1, AUH, BCAT1, BCKDK, CADPS, CCDC136, CCDC85A, CLGN, CLTA, COL9A2, DEF8, DGKQ, DHRS13, DLAT, DNM1L, DNM3, ETFA, EVI5, FAHD1, FAM131B, FBXO4, FXN, GARNL3, GAS2L1, GLRB, GLS, GRIA1, HACD3, HARS2, LIMD1, LPCAT3, MAGED4, MCU, MEST, MLYCD, MOAP1, MSRB2, MTHFD2L, NOVA1, NPEPL1, NRXN1, NSG1, NUDT10, NUDT11, NUDT5, NUDT9, OCRL, OLFM2, OLFM3, OPTN, P2RY12, PDHA1, PDHX, PFKFB2, PFN1, PGAP1, PITPNM1, PLCB4, PNCK, PNMA1, PNPT1, POFUT1, PPP3CC, PREPL, PRKACB, PRKAR2A, PSD, PTEN, PURA, RAB29, RAB37, RAB3B, RAF1, RFC2, RGS6, RHOF, RIMS3, RTF2, SDHAF4, SEMA3B, SERAC1, SEZ6L2, SHANK1, SIRT3, SLC12A5, SLC13A3, SLC4A10, SMYD3, SPNS1, STK10, SYTL2, TAPBP, TBC1D13, TBC1D24, TCF25, TFAM, TMEM163, TMEM65, TOLLIP, TRAF3, TRAP1, TRIM46, TUBA8, USP11, WDFY1

Column: mmc3.xlsx-Sheet1-M18
Caption: Supplemental Data S3
Genes (318): ABLIM2, ACLY, ACTG1, ADAMTS4, ADCYAP1, ADPGK, ADSS1, AEBP1, AFDN, AGL, AGMAT, AKAP12, AKAP7, AMIGO2, AMPH, ANO4, ANTXR1, ANXA11, ANXA3, APBA2, ARAP2, ARHGAP26, ARHGAP35, ARHGAP6, ARL4C, ARRB1, ASAP1, ASIC1, ASRGL1, ATP2A3, ATP2B4, ATXN3, AVP, B4GAT1, BABAM1, BAG2, BAIAP3, BCAR1, BID, BIN3, BSCL2, C17orf75, C1QL3, CA10, CABP1, CACNA2D1, CACNA2D2, CACNG8, CALB2, CAMK2D, CAMKV, CANX, CARD19, CARTPT, CBL, CBLN2, CC2D1A, CCDC32, CCDC90B, CCK, CDC37L1, CDH13, CDK6, CELSR2, CEMIP2, CEP170, CFAP410, CLN5, CMTR1, CNKSR3, CNRIP1, CNTFR, CNTNAP5, COG7, COPS6, CPNE4, CSRP1, CYGB, CYP4X1, CZIB, DAAM1, DBN1, DBNL, DBT, DDR2, DDX19B, DENND1A, DLD, DNAJC12, DUSP23, DYM, DYNLRB1, ECH1, ECI1, EHHADH, EIF2B2, EIF2B4, EIF4EBP3, EIF4G1, EPB41L3, EPS15L1, EPS8L2, ETFB, EXOC6B, EXOSC10, FAM221A, FAM3C, FAM91A1, FBXL8, FBXO2, FCN3, FERRY3, FEZ2, FLOT1, FRMD4A, FXYD6, GALNT16, GAMT, GCH1, GFRA1, GFRA2, GIMAP7, GJB6, GLRX, GNG13, GNG2, GNG4, GOLGA7B, GORASP1, GPRIN1, GPSM1, GPX3, GRAMD1C, GRB10, GSPT2, HCN3, HLA-A, HLA-DQA1, HLA-DRB1, HPCAL1, HPS3, HSDL1, HSPA4L, HSPA9, HSPE1, HUWE1, ICAM5, ICOSLG, IGLON5, IGSF21, IL1RAP, IMPACT, IQSEC3, ISYNA1, ITGAL, ITPKC, ITSN1, IVNS1ABP, JPT1, JTB, KAZN, KCNA3, KIAA1191, KIF1B, KPNA6, LAGE3, LARP1, LASP1, LMAN2L, LRRC4B, LRRN1, LRRTM2, LRTM2, LTAP1, LY6H, LYRM1, MAN1A2, MAP6, MAP7D2, MAPT, MCUR1, MDGA1, ME2, MID2, MPDU1, MPP3, MPST, NANS, NCALD, NCAM1, NCAM2, NDUFAF8, NDUFV3, NGEF, NPRL2, NPTX2, NPY, NRN1, NSDHL, NTRK2, NXPH1, OLIG1, OPHN1, P2RY1, PACSIN2, PCDH17, PCNT, PCNX1, PDE4B, PDE8B, PFDN4, PHAX, PHKA2, PIGQ, PKIB, PLAUR, PLCXD3, PLPP1, PLXNA1, PLXNC1, PLXND1, PNMA6F, PNOC, PNPLA6, PNPLA8, PPM1L, PPP1R2, PPP4R2, PPP6R3, PRKAR1B, PRXL2B, PSD3, PSMC1, PSMC4, PSMC6, PSMD1, PSMD2, PTPN23, PTPN7, PTS, RAB27B, RAB33B, RAB4A, RABGAP1L, RABGEF1, RALBP1, RALGPS1, RANBP10, RBCK1, RCSD1, RNF13, RNPEP, RPL12, RRP8, SACS, SCGN, SEMA3E, SEMA4D, SH3GL3, SHF, SLC17A6, SLC17A7, SLC25A13, SLC35A4, SLC4A7, SLC60A1, SLC66A2, SLC6A4, SLC6A5, SLC9A1, SLIT1, SMAP1, SNAP91, SNX30, SNX4, SPCS2, SPINT2, SREK1, SRGAP3, SST, STRN3, STS, SYT17, TAC3, TAOK2, TDRP, TIAM2, TIMP2, TIPE3, TLE5, TM7SF2, TMA16, TMCC2, TMEFF2, TMPRSS5, TNFRSF21, TOM1, TOMM40, TPH2, TRIP4, TRMT61B, TRPM3, TSC22D2, TSC22D3, TSR2, TTBK2, TXNRD2, UBA5, UBAP2, UBASH3B, UBR1, UNC13B, USE1, USP40, VPS36, VWA5A, ZDHHC14, ZNF687
